Paper: PMC13642130 (part 1 of 3)
Source: Rummagene, which extracts columns of genes from supplementary tables. Genes are given as human symbols even where the study used another organism, and not in the table's order.

Column: Table2.xlsx-Plasma-Genes
Genes (2149): CREBRF, HADHB, PRDX5, FERMT3, CD93, GMPR, ME2, CTTN, TRAF3IP3, BCAM, EFEMP2, AGT, ALDOB, LAMC1, PTPRB, RPL4, PCOLCE, ATF6B, HP, WDR43, TAP2, CCT2, FBXO7, CAPZA2, CPQ, TMX4, CLTC, PAM, ADD3, LPCAT3, UMPS, COLEC10, CD63, CDC42, MMP2, ADAMTS5, NRGN, SF3B3, MSLN, PF4, PLCB3, EEF1G, CIRBP, SAMHD1, FARSB, PRF1, PRKCSH, SUN2, GIGYF2, CTBP1, MMP3, RPL13, CGGBP1, PRKRA, TMOD1, HLA-DRA, VAMP8, NCAM1, NUDC, SERBP1, CTSZ, HSPA6, GALNT2, HBD, RBBP4, DIPK2A, AMBP, GPR37, CRMP1, AGK, PIK3IP1, NDUFS7, RPS21, S100A11, PSMD9, LASP1, HVCN1, CPB1, PLIN3, ILF3, ATP1A1, FRYL, RPS15A, PNPLA8, SNRPC, HARS1, IFI16, TPT1, IQGAP2, PSMC1, GMIP, SDC1, PTX3, CD151, THEM6, COL14A1, PTPRS, TMEM165, NDNF, FH, ADPGK, PPP1R12A, PCSK5, COX5B, APP, STIP1, BRF1, RAB21, F10, CFHR4, GP1BA, DHX16, TPM4, HADH, CTSC, MPP1, AP2B1, DPM3, SPECC1, CTSF, DOCK11, GAR1, COX7A2, ENPP2, TMED7, RPS5, OLFML2A, LCN2, DDB1, RPL6, CNPY3, CFP, THNSL1, RPL8, KNG1, LCN1, GIT1, ATIC, HRNR, PMM2, ACTR2, HINT2, ASS1, CBR1, C4A, CSK, ACAT1, ADIPOQ, KRT77, SDF4, GHRL, MGST1, FPR1, STX18, FABP1, VIT, CMAS, RSU1, SEMA3B, DTYMK, OLFML1, DNAH5, DIAPH1, EIF2B4, CAMP, NPPA, CFD, FABP5, BAG1, PRH1, ARG1, GC, POF1B, DPM1, SYPL1, RPL31, HPRT1, PADI4, RPL23A, CLEC3B, DECR1, MSTN, HNRNPM, GPX1, SERPINB12, RPS8, F13A1, SNX1, DSTN, SEPTIN9, KRTDAP, ALAD, EBP, ACTN4, RPL18A, ENDOD1, KRAS, SNRPD1, FLNA, C18orf63, NCK2, CSF1, VIP, MYO1G, DKK1, DPT, ATAD3B, PRKDC, RPL7, PRPS1, JAM3, SLC35B2, CTRC, ILK, LGALS1, C4BPA, SUCLG1, KRT6B, EIF4A1, S100A9, PGLYRP2, IGF1, ITGA11, COPG1, ACTR3, TINAGL1, ITM2B, ANP32E, THY1, PHB2, PROS1, TPM2, BZW1, RASA3, AGFG1, PDHB, RAN, GIMAP1, LCLAT1, FDCSP, CD8A, CD9, CMPK1, PLAU, CDH13, TECR, IHH, AFM, NUCB1, C8B, MAN2A1, CTSA, PRNP, SPESP1, VAV1, RTN4RL1, LAP3, FABP2, ADSL, WARS1, CHMP2A, SCAMP2, TOR1AIP1, CISD2, NRP1, PF4V1, TPI1, ATP6AP1, SEC22B, RPS3, WDR36, PPIA, PLEKHO2, LCP1, HLA-E, SMTN, CLEC11A, ARF6, MYL6, TIPE2, XRCC6, DDX17, INF2, FRZB, PNKD, PROZ, STC2, MAN1A2, CLINT1, CNST, INHBB, NONO, PRSS3, CYB5R1, IGFBP3, TM9SF2, PYGB, NDUFA5, RPL24, EIF2S3, TFPI, MMP28, KRT8, APOA5, PTGS1, PTPN12, PPA2, B2M, ZNF185, ARHGAP10, RNASE1, U2AF2, SPN, SND1, PPP3CA, CCDC80, DARS2, KCNAB2, EHD4, C4BPB, TMEM167A, OGN, FGB, IPO7, PTPRC, ANGPTL8, SPAST, SEPTIN2, ATOX1, SPTA1, EMD, AP1G1, TMSB4X, SLC25A24, LRRC57, KRT6A, MAPKAPK2, ATP6V1E1, ERFE, ZMPSTE24, MACF1, NAPG, NDUFB3, PCDH18, APOBR, NDUFS5, PEBP1, TGM3, TMPRSS9, AP2S1, STX11, ILF2, HLA-A, TMED10, GDF15, ELN, CNP, PSMA7, CASP14, LGALS7, TREML1, PAK6, SPINK5, PGD, CTRB2, PDGFD, IBA57, PAICS, SERPINC1, ARPC1B, GNAQ, SYTL4, RGS10, SPOCK2, NAMPT, ECRG4, BGLAP, AGR3, HTRA1, LRP1, TMEM109, SRSF7, MAP1S, SMC1A, NARS1, IGBP1, F8, VAPA, GPNMB, RBP4, KIF2A, ALDH3A2, INPP5D, TMX1, CTSH, OXSR1, HYOU1, ATP5ME, F5, PRSS2, AK2, PRELP, PTBP1, PTGES3, GCA, CKAP5, RDH11, SFXN1, SMC3, CPOX, EIF2S2, CYBC1, MOGS, API5, TARDBP, CARHSP1, CTSD, VARS1, C1RL, SLURP1, CDH1, SNRPA1, TPM3, UBA1, DENND3, ETFB, RAB5B, PRKCB, NOTUM, RAB27B, CAPNS1, PLEK, TXN, COL18A1, DIABLO, NAXD, NDUFA3, MIA, ADH5, LYPLA1, CDK9, THBS1, VDAC1, CD99L2, GRN, ATP5PO, HSPA5, HECTD3, NFATC2, CAPN3, ATP8A1, ADAMDEC1, ITGA7, GUCA2B, RPL11, CDH2, GP5, OCIAD1, GGCT, DBI, CFL1, S100A12, ASPH, SEPTIN11, MARCKS, UBE2I, ATP6AP2, COL3A1, MGAT2, CCN3, SELENOP, LRPPRC, HSPG2, ANK1, ADGRF5, EIF3L, HNRNPL, SH3GLB2, CPNE1, YKT6, COLGALT1, CA2, C8G, TCIRG1, ST6GAL2, CPN2, MDH1, GNB2, LMNB1, PON3, GNAI3, SHBG, NCAN, DNAJB11, NCCRP1, ADAM15, ANXA7, PTPRF, EHD1, ADM, DNAH3, KPRP, THSD7A, ERP29, EPRS1, PECAM1, STAG1, AIDA, KIAA0319L, BMP1, RTCB, STOM, CD3E, KALRN, GSTK1, GLUD1, SLC39A10, SCGB1D2, PPA1, ACAN, RAC2, HSP90AA1, TEX9, MYL1, SEPTIN7, NT5C2, DDX21, HADHA, LPL, EIF5, HNRNPDL, CFB, PDE3A, CALML3, ATP5F1D, FCN1, UBR4, PTGDS, PKP1, MYCBP2, MRM3, PDIA4, SCGB3A2, SH3KBP1, HK1, SIRPB1, PSAP, KLK11, GM2A, DLST, ANGPTL1, ROCK2, SYTL1, ITLN1, CMIP, ATP6V1A, COL1A1, AZGP1, HBA1, AP3D1, SRSF3, SLMAP, PRKCD, RPN2, TMEM132C, NOP56, RAB8B, BCHE, FN1, ANO6, RPN1, EIF3I, DDX6, NDUFS1, MTREX, PROC, PDCD6IP, RCN1, CUL3, KLKB1, TMED4, TOP2B, ACADM, ATAD1, HP1BP3, TRIM58, LOX, ARRB1, RPL27, DIMT1, TFF3, RDX, SSB, SNX9, FLG, GZMM, MANF, RNASE3, RPS17, TAC3, LSR, SH3GL1, DSC2, FBLN7, PDCD5, PI16, CILP2, ALDOA, IGLL5, OGDH, RAB3D, CYP4X1, EEF2, SYNCRIP, FBL, FGL2, GMPPB, VIL1, TIMP2, FLG2, NHERF1, PSAPL1, CCL14, UBLCP1, TM9SF3, ZNF26, APOF, CPT1A, SH3BGRL3, H1-5, SLC2A1, PGRMC2, PRSS23, APCS, ANXA2, MIF, CAPZA1, KRT18, ARHGAP6, CAST, RAB18, RPL3, USO1, ZNF738, PSMD8, VASN, LEAP2, GPC6, OPA1, PTK2, SSBP1, RPS10, ABI1, GLG1, GUCA2A, MACROH2A1, ADH1B, GARS1, ITGA6, CORO1B, HGFAC, KTN1, LPP, TUBB, ARRDC1, F11R, ANG, CANX, C2CD5, SAA2, PRDX3, GPC1, ADH1A, RPL22, CHAD, AGO2, MNDA, APOE, SERPING1, ARHGEF6, ARHGAP45, TAGLN, PRKAA1, HNRNPH1, CLTA, TRAM1, FETUB, CS, ABHD10, ERAP2, PTPRCAP, PRG2, ACTBL2, PML, CD5L, ATP5F1C, COL6A2, METAP2, CETP, CXCL2, NUP188, COPS2, PPME1, CHUK, TTLL1, SLC25A11, RAB32, SERPINE1, SUB1, TGOLN2, AP2M1, VDAC3, HSP90B1, PLPBP, FUT8, DNAJC3, NAPA, NAP1L1, SARS1, B3GAT3, NEU2, HSPB1, CARS1, C4B, GRAP2, FMOD, CCT3, ARCN1, MYADM, GDI2, RPL18, GLTPD2, TWF1, DYNC1LI1, LMAN1, PFKP, SLC2A3, RECK, PDLIM5, TNIP1, RECQL, TBCB, AP3B1, B4GALT1, NAGK, FBLN1, HEATR1, LCAT, KRT10, H3-7, CHMP4A, VTA1, FCER2, RALB, ROBO4, RACK1, ORM1, RPS6, CCDC25, GSK3B, CALU, ECHS1, ANPEP, SKAP2, IGF2R, ATP6V0A1, SCARA5, AP2A2, UQCRC2, WIPF1, CALD1, FAM177A1, GNPTG, PURB, IGFBP6, FLNC, NUCLEOLIN, DUSP3, F11, ARF4, EPS15, CAND2, COLEC11, CST6, CHP1, MARCKSL1, DLG5, PSMC4, PLIN1, RAB14, APLP2, RAP2B, COPS6, CACYBP, ECH1, DCXR, AMPD2, ARPC5, CFI, CPN1, EIF4E, ANP32B, ARHGAP30, MAMDC2, ITGAM, FLOT2, DSC1, NIPSNAP3A, SNRNP200, HSPD1, PDGFB, CP, SSRP1, PODN, RPS11, APOA4, BASP1, DCN, GRB2, RBM14, LTBP1, PSMF1, IGFBP5, DOCK8, SAR1A, ATL1, PFKL, SERPINF2, LAMB2, DMKN, BPI, QSOX1, GPLD1, PLG, HNRNPK, RPL13A, MB, C3orf85, CYFIP1, BPNT2, S100A10, ASPRV1, CD37, DNAJB1, DIPK2B, RPS9, NUCB2, PPBP, SLF1, STC1, CHI3L1, PSME2, FAM3C, PSTPIP1, B3GNT7, DSP, ARHGAP4, MGLL, RPL38, RUVBL1, TSKU, BIN2, NHP2, SRPX, CST7, DDX5, COL6A1, NDUFV1, ELMOD2, CCT4, IDH3A, MAP4, ITPR1, NPLOC4, C6orf120, TPP2, DOCK5, ARL8B, NDUFS6, RARRES1, SERPINA10, MYL9, TMT1A, CD36, PPIF, RPL37A, EPX, RPL35, STUB1, DHX9, CD74, REG4, SPP1, AP2A1, PIP, S100A4, NUP210, PPP2R1A, CLSTN1, SPINK7, SULT1A1, RPS4X, EEFSEC, APOL1, RPS3A, SET, PODXL, CA1, SPTBN1, GIP, ERO1A, RPS18, HBB, MAOB, STK26, FYB1, HSPA4, MRPS23, ALDH9A1, SELL, TGFB1I1, SSR1, PPP3R1, TOMM22, SH3BGRL, DDI2, SLC38A10, SMOC2, ELAVL1, APOC3, AQP1, TLN1, SPCS2, FGFBP2, SEC23IP, SNX5, DIP2B, EXOC8, EEF1D, ARL1, LYZ, TRIM25, RANBP1, ST3GAL6, LECT2, ORM2, EIF3A, MASP2, CDC42BPB, C2, VCAN, NDUFB4, CFHR1, AIMP2, USP14, PRDX6, UQCRQ, CSNK2B, RHAG, DKC1, RPL27A, SLC7A8, WDR1, JAM2, MLN, PCMT1, MINPP1, C1orf56, KRT14, NDUFS3, KARS1, HSPA8, PDGFC, CHRDL2, ACO2, NUP155, VDAC2, DAAM1, SQOR, CCL22, PRPF6, MYO1C, CUL5, PSMD11, NEK7, OSTF1, RPS19, CAB39, NME1, DNAJB2, ACP5, APOA1, BCAN, RHOG, ETHE1, TWF2, ARHGAP25, PON1, MAN2A2, LACRT, ST13, GATD3, DOCK2, SELP, MATN2, TUBA8, APOB, COMP, ACADVL, PDIA6, COX5A, NCKAP1L, ERAP1, SOD1, CXCL12, MEPE, CSTB, CCS, SCG3, PLXDC2, NCKAP1, SNAP23, SUPT16H, GSR, VAT1, ERGIC1, ACTN1, RAP1B, GPI, CARTPT, SLC25A6, DDX39A, PFDN1, APOD, DRC11, H1-10, ASAH1, CLCN4, JCHAIN, GSTO1, SRC, NEXN, PLA2G12B, PTPN6, SERPINA5, PLCG2, AHSG, SRPRB, LTF, HDAC1, DNPEP, TLL2, SLURP2, UBE2L3, CRHBP, NDUFB10, SLC44A2, YWHAH, XRN2, EXOC4, LAMA5, EFTUD2, NBL1, NDUFB11, FST, RASAL3, AHNAK, ITGA2, PAPLN, ATP5PD, COPB2, ZG16B, SLC25A3, CAPZB, EXOC2, MGAT5, PRDX2, ADAMTS2, SF3B2, SEPTIN6, CKM, SFTPB, PAMR1, IVD, ALOX12, FCN3, C1QTNF3, ILKAP, SERPINB1, ACSL1, VPS37D, GPX4, RAB8A, UGT2B4, SNX3, PCBP2, MMP1, MTPN, IDE, FCN2, NDUFS2, KRT86, APOC2, TGM2, PURA, ADD1, MT-ATP6, ST6GAL1, CNDP1, LCP2, SMAD2, ERH, ETFA, MARS1, PICALM, TNIK, ANXA11, KIAA1958, SH3GLB1, NACA, PHB1, TRDN, CHRDL1, DOK2, PA2G4, SARNP, PTK2B, GZMA, CCT5, VASP, EXOC3, POR, CHMP4B, EBI3, HLA-B, SNCA, F12, IGFBP2, TK2, TMOD3, PI3, PDLIM1, STXBP1, PRTN3, EIF4G2, HPSE, NSFL1C, CD2AP, C1orf116, ADIRF, SNU13, UQCRC1, FSTL1, PXDN, EIF4H, ATP5PB, MYL4, DBH, RASSF5, LMAN2, DYNC1H1, HCFC1, RPL23, LGALSL, S100P, RNASE4, MYO1F, SBDS, PZP, EEF1B2, DAD1, ZNF207, CRYAB, TMED9, ELMO1, DEFA5, LGALS3, SBSN, GSPT1, KLK7, CD44, COPS4, PEA15, CSNK1A1, CNRIP1, ARRB2, RANGAP1, BOLA2, LBP, MXRA8, SCCPDH, APEX1, RFESD, CALR, CD99, HNRNPA1, PACSIN2, LAMP1, GAS1, CTSS, ALYREF, MAPRE1, CTSG, MYH2, SERPINB9, ARPC2, GOT2, TGFBI, PLP2, SPON1, RSL1D1, SORT1, ITGA5, DAB2, NCF2, MAP4K5, YARS1, TAP1, SRP72, VCP, AGRN, SPTAN1, SLPI, ALDH2, CD109, PPP1R9B, ATP5F1B, FHOD1, CSRP1, ACSL5, TMX3, EFHD2, EFNA1, IQGAP1, CISD3, UBA7, CBL, FLII, LTBP4, ASAP1, TMEM33, CYB5R3, RPL17, CES1, KRT16, PPP5C, GZMK, SNRPD3, RAB6B, SF3B6, DSG1, RAB1A, ARPC3, MYH9, GPD2, OLA1, GIMAP4, ADD2, A1BG, RPL34, AARS1, FGL1, NEK9, NID2, ATP5MK, INSL5, PLEKHF2, ANXA5, ZG16, KRT12, ELOB, S100A7, SLC35A4, SPARC, RAB7A, PDIA5, ARHGDIA, ERLIN1, M6PR, CDK5RAP3, ADAM10, GCG, RPS27, AHSP, CRKL, ACYP1, BPIFA1, GP2, DNM1L, RAP1A, DEK, GPS1, CCL15, CNN2, TARS1, PSMD3, SCFD1, PELP1, PKN1, MMRN1, RPL5, SULF2, TMCC2, EPHB4, LGMN, AZU1, RNH1, ASGR2, SRPRA, VPREB3, FAS, COX6C, GDF2, STOML2, ALDH18A1, LIPC, DHX15, MRPL11, MFGE8, NUDT3, NOP58, DARS1, RTN3, UGGT1, CD47, SERPINA7, C2CD2L, SH3BGRL2, SOD2, PSMD4, SVEP1, KRT9, KPNB1, LYN, CD177, TAPBP, HMCN2, LGALS3BP, THYN1, FGD3, CSTA, JPT2, CCL5, IGSF9, GAST, COL4A2, DCTN3, PDHA1, HSPE1, SEPTIN1, DBNL, PRG3, CXCL5, ARHGAP1, HM13, PSMA3, LFNG, OIT3, BST1, DLD, ADAMTSL4, SF3A3, ADGRE5, OLFM4, SERPINB3, DHRS7, PTPRJ, PAK1, BZW2, CA4, ABCA2, SMU1, PPP1CA, SCP2, GYG1, GKN1, ANGPTL6, HBG2, TIMP1, SAA1, KRT23, CD84, CSNK2A2, HSP90AB1, DLGAP5, CHGA, COPS5, ABHD16A, KRT80, PMVK, SOD3, DSC3, GET3, PARP1, IL7R, APMAP, AIP, ABI3BP, SELENBP1, TOR4A, B4GALT5, NID1, TNFRSF12A, PSME1, ADGRG6, NPNT, ECM1, SNX6, NEFM, CHID1, ATP2A2, ABCE1, RPS20, HAL, PPM1N, VPS36, CCT6A, ATP13A1, CRYZ, SFXN3, ABCC4, HNRNPH3, ANTXR1, GNB1, UBTF, SLC14A1, LY6G6F, RASA1, FGG, SPTB, HTATIP2, THG1L, IGFBP4, LNPEP, GAPDH, RPS2, CMTM5, SERPIND1, MMP14, H1-0, FBN1, UBE2M, BPIFB1, DOCK10, DNM2, REEP5, TTR, GLIPR2, ANKRD26, POSTN, NDUFA10, GNAI2, RAB27A, FCER1G, ABLIM1, LST1, IL1RAP, CCN5, ALDH5A1, F13B, NUP62, C1QBP, RPL10A, STMN1, SFPQ, SERPINA1, SUCLG2, MPO, CPB2, ABCB9, SYNE2, YWHAB, HSD17B11, SAA4, TNFRSF17, CYTL1, MYOC, PLXNB2, SCG5, TCN2, CTHRC1, HEBP1, F7, RPL30, SRI, SSR4, ACAP1, CCL18, PDGFA, TUBB1, SMAP2, SDHA, S100A8, EPB41, ANXA1, PLTP, IDH2, ANGPTL4, LIPG, CD14, GPX3, METRNL, CYFIP2, C6orf47, PLA2G7, SNX2, STX17, ITIH5, GLIS1, YWHAZ, SNX17, CPNE3, CAPN1, TST, RTN2, FBLL1, COX4I1, ATP6V0D1, RPS25, RPL12, NAA50, HPR, GNB4, SFN, C3, TF, SEC61B, FGA, ACOT1, DDX46, RARRES2, CYCS, NUP93, VPS25, CELA3A, RAB10, PIGR, LPA, CD209, BLOC1S1, LY6H, SLC25A20, EZR, ATP2A3, TCP1, CFHR2, LOXL1, MMRN2, NUMA1, EXOC7, HRG, MAPK14, ITIH3, NAP1L4, CDC5L, LRG1, ATP1B3, ITIH1, NDUFA2, PYM1, NEGR1, SLC4A1, CD55, QARS1, RPL32, CKAP4, EPB41L2, WAS, CDC37, ARPC5L, VCL, BEGAIN, MBOAT7, MYH7, ANP32A, LBR, CHST14, EPB41L3, P4HB, SYK, MYL11, HEXB, PSMC6, CFHR3, EMC7, NSF, KRT17, PAK2, COL12A1, UQCRFS1, TAGLN2, FGR, PDCD4, RPL14, ICAM3, F2, H1-4, SFRP4, EVL, LRRFIP2, CD59, CUX1, MMP9, ITGAL, COX16, WASF2, SERPINA3, INHBA, LRBA, PIP4K2A, HNRNPA3, LYNX1, AHCY, PTPN1, HNRNPA2B1, BDH1, STING1, PREX1, RPL36, CD68, UFL1, PIP4P2, ACP1, PLA2G1B, HNRNPUL2, ALOX12B, HLA-C, KRT2, C5, STRN, PGRMC1, TAOK3, SNED1, WNK1, PLA1A, RPA1, EIF4B, PGK1, CCL16, KHDRBS1, EIF3M, TBCA, CLDN5, GFRA2, ITGB3, TFRC, RPS13, KRT13, APRT, SPCS3, G6PD, OAF, SORL1, PEBP4, WDR44, HSPA9, DEFB1, CAPN2, SNX12, CTSB, VGF, A2ML1, SERPINA6, COPS8, PCSK6, HLA-DRB1, INHBC, DDOST, ATP6V1G1, CRTAC1, ARHGEF1, REG1A, AGPS, EFEMP1, TOP1, MTTP, GSDMA, PLAT, TPR, ADH4, FASN, ACAA2, NPM1, PCSK1N, PBXIP1, AGER, COL5A1, EIF2S1, CILP, NT5C3A, RTN4, BTK, IARS1, FNBP1, TBC1D10C, MECP2, MDH2, PRSS1, LSP1, VNN1, EMILIN1, HEG1, NOS2, VTN, RINT1, SPEN, CGNL1, EIF3G, VEGFD, TSPAN14, CORO1C, BTD, PRAF2, MYO18A, RDH14, PTP4A1, LUM, CCL19, PCYOX1, KRT5, CAP1, EPB42, PDCD10, HAMP, SNW1, SCG2, DOK3, CDKL3, EVI2B, TUFM, KIF5B, IGFBP7, TRIM28, CORO1A, GANAB, RGS18, MADCAM1, GNA13, ARPC4, CCL27, LETM1, FURIN, YWHAQ, ENO1, NOTCH2, IGFALS, CIDEB, ALOX5, PRPF19, CALML5, SLC29A1, COCH, STK24, GFRA1, SF3A1, LDLR, SEC11A, ITGB1, PDS5A, CCDC126, RO60, STK38, VEGFC, TALDO1, ZC3HAV1, A2M, TOMM70, DSG2, ABLIM3, MAN1A1, RTCA, DGKA, SRSF1, ICAM1, RAB15, SERPINE2, CCT8, CFH, NPEPPS, TIMP3, HNRNPR, RHOF, MFAP5, SSC5D, RETN, UQCRB, ERP44, SDC4, PLEKHF1, FKBP2, MAP2K3, SF3B4, COX6B1, RPS6KA3, SLAIN2, PSMD7, C9, SERPINF1, GLRX, VCAM1, CLEC3A, PDS5B, KRT1, FKBP11, PSTPIP2, BCAP31, RAB5C, ATP6V1B2, NDUFA13, DRG1, LDLRAP1, MT-CO2, ATP5MG, SHH, USP9X, NTS, IGF2, TMEM43, FOLR2, LAMTOR3, ACTR1A, ATP2C1, PCBP1, SKP1, APOH, SERPINA12, AMPD3, SPINK1, ITIH4, TRIM26, CAND1, UNC13D, XRCC5, IARS2, GSN, C6, SEC61A1, H4C1, TBXAS1, PUS1, MASP1, LMNA, PABPC1, TP53I3, C7, CDSN, NPC2, RUNDC3A, SERPINA4, MYH7B, DNAJA2, PRAP1, APOA2, CLTB, STXBP3, PFN1, ART3, LSG1, C1S, ECE1, EMILIN2, ANXA3, NAA15, SPP2, UGP2, PACS1, SNRPD2, HSD17B10, GNAS, TMPO, PNP, STX7, ACTN3, LUZP1, UXS1, CCN2, PRKAR1A, TACC1, RPL26, GLS, PRPF8, METTL17, ACTA2, AFG3L2, FLOT1, LEFTY2, ADCY6, ZAP70, TUBA4A, PKM, ROCK1, F9, ATL3, RBM8A, CCT7, ATRN, FBLN2, MTDH, RPL7A, SAE1, YWHAG, MST1, HABP2, WDR18, RASGRP2, CYBA, GNAZ, CUX2, JUP, CCAR1, APOC1, SEC62, CDH5, HAGH, LTBP2, BLVRB, LPCAT2, RAD23B, CEACAM8, SF3B1, ANXA4, GDF11, TFF1, ACSS1, PPID, GOT1, PCYOX1L, ECI2, ANGPTL3, PAFAH1B1, MVP, PIBF1, HNRNPD, HCLS1, MBL2, PCDH12, CLIC1, PDLIM7, ATF6, BGN, STK4, JPT1, RPS28, TGFB1, MYL3, IL16, ELANE, ESAM, SPARCL1, ANTXR2, ZYX, DCD, SCRG1, CDH6, RNASE2, NNT, PCOLCE2, DKK3, KBTBD11, MARK2, ATP5F1A, SCGB3A1, OLFML3, MGAT1, ASPN, UBE2O, CD82, CHGB, MYO9B, ZNF483, ACAA1, CLU, MOB2, RPL9, SACM1L, AQR, NCF4, C1R, UMOD, PFKM, ISOC1, STEAP3, TYMP, ANXA6, XYLT2, MLEC, HPX, TPM1, STT3A, RPS12, CNBP, TNXB, ARHGDIB, CST3, TGM1, SERPINA11, ECM2, YWHAE, COPA, CHCHD3, ESYT1, PPIB, EHD3, STXBP2, CFHR5, ESM1, KRT78, TOR3A, COL1A2, MYLK, CRP, ALB, ALOX5AP, CIP2A, DNAJC10, ACSL4, GP9, SNAP29, MXRA5, VIM, AHSA1, PSMA6, TNC, CLEC1B, CAVIN2, MGP, CHST13, PRG4, HSD17B4, COL15A1, CELSR2, MSN, EIF3F, GGH, XG, LEFTY1, RPL10, AEBP1, CD3D, HSD17B12, LDHA, THBS4, FSCN1, TXNDC5, CCER2, DCTN2, GP1BB, SHROOM3, C8A, ITGA2B, COL16A1, FAM162A, SEPTIN5, PLS1, PARK7, IST1, C1QB, APOM, MAGT1, PRPSAP2, AIFM1, EMC2, C1QTNF4, SUCLA2, MPIG6B, CAPG, EIF3E, SNTB1, PDE5A, BSG, STK10, RARS1, STIM1, DPP4, C1QA, DNAJC9, LIMS1, COXFA4, SDHC, APBB1IP, LMNB2, APLP1, AK1, COL6A3, TJP2, PPIC, LDHB, LAMTOR1, LUC7L2, DMTN, TGFBR3, ISOC2, OPHN1, RUVBL2, ARHGAP18, RPL15, MAVS, BLMH, HNRNPU, PRDX1, LPCAT1, SRP54, TMEM63A, PDIA3, HNRNPC, RAB11B, CASS4, RAB5A, SRP9, ITIH2, SRGN, RANBP10, LAMA4, RAB37, VWF, CYBB, GPC4, GABARAPL2, PARVB, ITGB2, RALY, TUBA1C, RPLP2, ETF1, DCUN1D1, VPS13A, HHIP, LAMB1, C1QC, IMPDH2, EIF3K, EIF4A3, RPS14, NEDD8, BACC1, CTSV, ESYT2, IMMT, PSMA4, CAT, MAPRE2, TOLLIP, FBLN5, PLEC, TUBB4B, RPS16, INHBE, APOC4, SLC25A1

Column: Table3.xlsx-Plasma_only-Genes
Genes (606): SCARA5, THNSL1, VIT, SLURP1, MRPL11, ATAD3B, COL12A1, FBLN7, NUP210, PRSS2, CREBRF, CBL, RHAG, CRMP1, CCL19, LST1, GIGYF2, OPHN1, TSPAN14, SCG5, INSL5, BEGAIN, EMILIN1, SPEN, DIMT1, EBI3, ROBO4, ABHD16A, SNRPC, LY6G6F, OLFML2A, LOXL1, FST, MMRN2, PCDH12, ESAM, ANK1, MYH7, PIP4P2, MYL3, PRG4, ARHGAP10, CYFIP2, TRIM58, TIPE2, FCER1G, GNB2, CCDC126, CCER2, RTN2, MT-ATP6, PF4V1, ITM2B, TOP2B, COL1A1, CD3D, LDLRAP1, GP5, VEGFD, TBC1D10C, IGSF9, EMC2, TOMM70, CPB1, SRPRB, NCKAP1L, CELSR2, TAP1, CPOX, DOCK8, FGD3, SPN, NUP155, MYO9B, FCER2, LPCAT1, ZMPSTE24, HMCN2, NDUFA13, COL3A1, HAMP, SPESP1, DEFB1, MBOAT7, LAMA5, ITGA11, PRH1, CD8A, INF2, PLIN1, WDR43, DOCK11, CD74, KRTDAP, C6orf47, FABP1, RTN4, BGN, SVEP1, JAM2, CLEC1B, DMTN, C3orf85, CCL22, THG1L, PCSK6, ACSL5, TGFB1I1, INHBC, NDUFA10, SSC5D, C1orf56, ECI2, AQR, PRF1, GHRL, CLEC11A, RHOF, CCN2, NEFM, MYOC, DPT, NFATC2, OIT3, GDF11, CD3E, HBG2, CALD1, HCFC1, CTHRC1, ASAP1, LSG1, ZAP70, PLA2G1B, POSTN, ECRG4, THEM6, NEXN, RSL1D1, MPIG6B, PCDH18, TMPRSS9, CISD3, CLEC3A, GCG, ADH1B, TUBB1, CYTL1, FABP2, MAVS, GIMAP4, DNAH3, NTS, CFHR5, VPREB3, TAC3, ACSL4, SPTA1, SFTPB, LIPC, ADAMDEC1, TM9SF2, BRF1, PSTPIP1, RAB32, MRM3, DAB2, UGT2B4, RDH14, MYL9, PTPN12, CHGB, F13A1, RFESD, KALRN, TRDN, ATP2C1, SCCPDH, ATL1, CMIP, STEAP3, GNAI3, CXCL5, PDE5A, TMEM33, SPP2, TFF1, SMOC2, CD93, STAG1, TUBA8, CCL15, METRNL, PTGS1, CD99L2, ESM1, PIBF1, NRGN, PTP4A1, CDK9, CCL18, AGO2, ITPR1, MYH7B, DOCK5, SF3B6, LEFTY2, C2CD2L, SPINK1, PRG2, SPON1, F8, PLAT, NDUFA3, COL16A1, GZMM, ATP1B3, PTPRCAP, THYN1, IBA57, MAPRE2, PRAF2, DEFA5, NDUFA2, DBH, CASS4, ATP5MK, LEFTY1, GAST, ST6GAL2, TMCC2, ABCA2, CYP4X1, CHST13, DPM3, PDGFB, TRAF3IP3, NDUFB4, CAND2, GAS1, TMEM132C, SLMAP, SEC61A1, RASAL3, TIMP3, SPTB, IVD, MST1, LIPG, CCL27, SLC25A6, STC2, SLC25A11, ABCC4, COX16, MYL4, CIP2A, MTTP, SEPTIN1, PLA2G12B, ACAN, HEATR1, C1QTNF4, WDR18, THY1, ASPN, TECR, ANKRD26, BMP1, THSD7A, PDS5A, OLFML1, FGFBP2, FLNC, TREML1, LY6H, LUZP1, CKM, DPM1, GFRA1, PCSK1N, SRPX, CD209, APLP1, ELMO1, ANGPTL8, HLA-E, DLGAP5, NDUFS6, ANGPTL6, HSD17B11, SMTN, FHOD1, GZMK, FOLR2, NOTUM, GDF2, ADAMTS2, DLG5, DOK2, GPR37, CGGBP1, UMOD, NDUFB11, PNKD, AGER, TPM2, CILP, CDKL3, ALOX12, GUCA2A, SHH, LECT2, TACC1, AGK, COX5A, C1QTNF3, HDAC1, TEX9, MBL2, APOC4, LCLAT1, PPBP, ZNF207, FKBP11, CILP2, SEC62, FBN1, CRHBP, ADCY6, DNAH5, COL5A1, ADD2, DENND3, LPCAT3, SLF1, AMPD2, PRG3, GZMA, CCL14, CXCL12, PKN1, ZNF483, TOMM22, MYO1G, CARTPT, LYNX1, PUS1, ANGPTL3, CISD2, HEG1, PAPLN, PCYOX1L, SMAD2, C2CD5, SLC25A1, GPC6, RUNDC3A, RASGRP2, BTK, CST7, NID2, SLC35A4, ACOT1, RASA3, PF4, PAK6, SPAST, AHSP, NHP2, CCN3, VPS37D, MEPE, SPINK7, MXRA8, SNTB1, DKK1, LAMA4, CGNL1, NID1, PNPLA8, XG, CAPN3, ERFE, MMP2, PDE3A, GLIS1, BLOC1S1, CHRDL2, SERPINE1, OCIAD1, ACTA2, ASGR2, CD68, GNAZ, CCL16, SLC2A1, SAA1, CNST, CPT1A, LAMB1, KCNAB2, RGS18, GLTPD2, MAP4K5, THBS4, NEGR1, CAVIN2, ADH1A, KRT86, SEPTIN5, SFRP4, STX17, OPA1, ANTXR2, PSTPIP2, MSTN, GNB4, MYH2, MYL11, ADAMTSL4, DHX16, ACSS1, CTRB2, CUX2, PCOLCE2, ARHGAP6, SACM1L, COL15A1, TOR4A, CHRDL1, SCG3, JPT1, PARVB, FBLL1, CUX1, DAD1, BOLA2, CRP, JAM3, ARHGAP45, ACTN3, VIL1, PRAP1, SFXN3, PRKCB, COL4A2, TMEM165, NCAN, EPB42, PPM1N, GIP, RNASE1, PDLIM7, VGF, DIPK2B, ZNF738, ITGA5, IGFBP4, PLA1A, NUP62, LTBP2, F11, STING1, CCL5, FCN1, CIDEB, ATP13A1, PXDN, SLC35B2, EIF2S3, LEAP2, ZNF26, APOA5, SHBG, CNRIP1, MYLK, INHBB, FGL1, TLL2, MAGT1, MMP1, RANBP10, CLDN5, ADAMTS5, CLCN4, NDUFS2, GMIP, PTPRB, MPP1, LCP2, LPL, PAMR1, INPP5D, MMP28, ATP2A3, PPP1R9B, EMILIN2, GAR1, ARHGAP4, MLN, SDHC, GKN1, GP9, UQCRQ, WDR36, REG1A, IGLL5, IHH, TNXB, COLEC11, TRAM1, INHBE, CD37, NPPA, VIP, CHGA, NOTCH2, CYBC1, GP1BB, CD99, BGLAP, GRAP2, ATOX1, CXCL2, ANTXR1, DOK3, PELP1, IL7R, CCN5, ZG16, PREX1, ABLIM3, TBXAS1, ATP8A1, ESYT2, SCRG1, SLC25A20, VPS13A, CHUK, ADIPOQ, TMOD1, MAOB, WIPF1, ARHGAP30, SLC39A10, MADCAM1, NUP188, SLC7A8, NDUFS7, ACAP1, TNFRSF12A, SEPTIN6, COL14A1, TFPI, SRGN, HHIP, GUCA2B, UBE2O, TTLL1, PBXIP1, EVL, IGF1, ARRB2, TMT1A, DOCK10, CDH6, SFXN1, BCAN, GLS, CELA3A, CTRC, DNAJC10, RBM14, CMTM5, SCGB3A2, GIMAP1, SCGB3A1, STX18, STT3A, PTK2B, TGFB1, ATAD1, TAP2, DRC11, ITGB3, TMEM167A, SLC29A1, ADGRF5, ITGA7, FCN2, ELMOD2, SCG2, ITGA2B, GDF15, RDH11, STX11, MXRA5, TNFRSF17, ADM, NEK7, GFRA2, ADH4, TK2, TNIK, PRPF6

Column: Table3.xlsx-Tear_only-Genes
Genes (656): KPNA4, CAPN7, USP8, VCPIP1, PPP2R5C, MICAL1, PDXDC1, MROH1, CASP10, ABCF3, USP19, SH2D3A, PLXNB3, CIAO1, WDR82, NLRP2, GSTCD, KIFBP, PANK2, ASAP2, DHX58, COL9A3, PRUNE2, RALGAPA2, GPCPD1, FCRL5, ANKMY2, SCRN3, UBR2, PPM1H, COPS3, DOP1B, UBE4B, PTEN, TRAFD1, EML3, RND3, COPS7B, HS3ST2, ELMO3, DCTN4, CARMIL1, GSDMB, ATG7, SAT2, DIS3L2, RIPK3, MINK1, SNX8, MAP2K6, DCAF11, COPS7A, OPTN, HEATR5B, VPS51, CCDC22, SH3YL1, MYO15B, RPAP3, PGK2, RRM1, OGA, COBLL1, SMOC1, OARD1, DRG2, SGSM3, TDRD7, HDAC6, CDK6, PRXL2B, FNBP1L, MAST4, SKIC3, IFIT5, WIPF2, STK39, PAK4, PHLDA3, SLFN5, SIRT5, RAB3GAP1, SKIC2, PDCL, CRIP2, AKR7L, USP4, OSBPL9, VPS50, ASCC2, BCAS3, ZC3H15, MOV10, PRKAB1, NMD3, IRF6, PRMT5, HEXD, NUDT14, MAP2K4, ATP2B2, ISYNA1, FN3K, VPS8, TAB1, MOB3C, ATXN10, TNPO2, PARP14, AGO1, MAP3K4, RNF31, GALK1, AP5Z1, ASMTL, GNL1, RAB3GAP2, FPGT, MLKL, ARFGAP3, DDX60, DHPS, RABGGTA, ITPK1, DTNBP1, PTBP3, TTC27, DIAPH2, CDK2, OAS1, USP16, PARD3, PIK3C2B, NPEPL1, COMMD4, FHL1, MAGI3, CNOT9, BDP1, FMR1, USP10, KPNA2, SMARCB1, COMMD3, MICALL1, CDC42EP4, LRSAM1, IRF9, UBE4A, TSLIG3B, CHMP6, ARAF, EXOC6B, VPS18, SMAD1, TXNDC9, CXorf38, GDF5, ARMC1, CNTRL, MYBBP1A, GALT, SORD, PGGT1B, AAK1, NAIP, LLGL2, FBLIM1, TRAPPC9, SESTD1, HGD, TPK1, SYT7, HNRNPLL, DENND4C, MOCS3, ARFGEF1, RPL36AL, COMMD8, RERG, DDX10, HMCES, HDAC2, RAPH1, RABEP2, HAPLN1, XYLB, TTC38, DOCK9, MAPK9, NECAP2, KNL1, POLR2B, NHSL3, GIPC2, LPIN3, PPP6R2, MYO5C, SPAG7, PDPK1, RUFY3, N4BP1, RPTOR, SBNO1, OBI1, DGKB, RAB19, WASHC5, CASP6, COMMD5, EIF2AK2, IREB2, RBCK1, OTULIN, GOPC, EIF4G3, MOCOS, ATP2B1, CAD, EPHA6, DHX29, DPP9, BLOC1S3, NXN, HTT, SH2B1, SULF1, PARP4, ABCF2, RAB3A, HPS6, XDH, YAP1, RABEPK, LRP2, WDR37, TRIM5, GBP4, VPS16, CXCL10, GCN1, RNF14, FERMT1, CUL2, PPP3CB, KIF1C, PRUNE1, EIF4E3, BAG6, GPN1, MACC1, SEC24D, STAMBP, AMIGO2, AKT1S1, AKT2, ARHGEF2, VPS52, METTL26, MAN2C1, RNF123, ARIH2, ZNFX1, SMS, ARHGEF12, FGGY, SEC24B, ARMH3, CUL4A, ABAT, IMP3, TGFBRAP1, FHL2, PPP2R5E, TNPO3, CCDC124, RANBP2, FHIP2A, VPS33B, ZFYVE19, GFOD1, SOS1, FBXL8, SPATS2L, ANKRD28, CUL4B, ACADL, OASL, ATG16L1, BRCC3, TSTD1, TCAF1, XPNPEP3, UBE2V2, DNAJA4, TNK1, PBLD, PHACTR4, ACADS, UBE3C, ANKS1A, PELO, CRIP1, PAXX, ALDH1L2, HERC6, PPAT, MAT1A, VPS45, GGA1, PHYKPL, ABR, TBC1D2, NFKB1, CTPS2, AKR1C1, KRT72, PDE4D, BABAM2, TRIOBP, RAP1GDS1, TBC1D24, ATG5, CDC23, RALGAPB, CCDC43, ASPSCR1, ARHGEF37, WDFY1, RPS27L, NUP214, IPO4, BIN1, PDE4DIP, RABGAP1L, COG4, BYSL, ATP13A4, HAT1, MVK, PIP4K2B, ZFYVE26, VAC14, NUB1, HGH1, RIOK3, DCAF7, NUDCD1, REPS1, ARL8A, ACTR10, PARP12, UFM1, PRKCZ, CRADD, RELCH, FLAD1, PRKAG2, COG1, RIN1, XRN1, DHX36, ENOSF1, DIP2A, TRIM21, HLCS, ADO, TNFAIP8, PPP2R1B, RNASEL, NISCH, PKN2, FGD4, NADSYN1, ACAT2, AKAP13, COASY, WASHC4, ARHGAP35, SH3D19, BAG5, VPS33A, YTHDF2, AVL9, TBC1D8B, MX2, FBXO3, CYRIA, GLB1L, LRATD2, GSTA5, TSLIG3A, HS6ST3, ASCC3, SRGAP2, WDR13, SH3BP2, IFIT3, HERC4, CA8, GET4, ARHGEF7, TFCP2, RAB11FIP5, MMS19, SSU72, VPS53, GSPT2, GIT2, XPOT, UPF2, COG7, PTPN2, PPP1R14C, NFKB2, MEAK7, CALR3, CDKN2C, MCTS1, COG5, MAGED2, ARMC8, DNAJC13, RAB12, WDR45, TANC1, SASH1, CMPK2, BAX, CLASP2, QTRT1, TSC22D1, RHPN2, MON2, KIF1B, RABGAP1, LENG9, GOLPH3L, ARHGAP5, PPIL1, GC, NECAP1, UBE2N, IPO9, WDR11, DGLUCY, FCSK, SIK3, SNX7, UBR1, DENND2A, VPS11, STAT2, TSC22D4, NTN1, NEBL, PTP4A2, PPP1R2, STAP2, SNF8, EIF2B5, TBC1D9B, BIRC6, EPHA4, ATE1, MYD88, RABL6, PRKAA2, TBC1D5, SEC24A, GSTT1, SETD3, PTK6, FBXO22, MBNL1, PIK3C3, MACROD1, VPS37A, PHKG2, TBC1D22A, PPFIBP2, IFIH1, USP24, ELP3, HOOK3, PSMG1, NOL3, PANK4, FNTB, IFI44, TBC1D17, RNF114, CDK18, VAPB, TSLIG3C, RNF213, XIAP, UBE2L6, TRIP6, PDE12, KPNA1, ARFGEF2, LRRC40, NUFIP2, PARP10, PSMG2, TRAPPC11, LSM1, DCP1A, THOC3, MTOR, KEAP1, PI4KB, RPL36A, CC2D1B, YTHDC2, CASP8, HDDC2, ELP1, OPCML, FRMD8, LLGL1, PARVA, GAK, ACSS2, RAB34, WDR48, TMCO4, UBAC1, WNK2, SORBS3, MED27, FAT1, SEMA3G, PHKB, SEH1L, TRAPPC8, MSI2, STXBP5, RPS6KB1, TUT7, ARHGEF5, CAMSAP1, TRIM38, GBF1, GPHN, MALT1, IFIT2, C6orf132, OSBPL1A, AP1G2, CIAO3, PI4KA, FAM120B, VPS39, IFI44L, CC2D1A, CDC42BPG, LANCL2, MIOS, ARHGEF10L, IFIT1, REL, TRAF2, ADPRH, BLOC1S5, OSBPL3, ARID2, MTMR9, LYSMD2, SNX33, PLAAT2, LYPLA2, CSRP2, KLHL14, VPS35L, LARP1, EEF1A2, AKT1, TBC1D15, PTPN13, RPL21, STK3, PPM1F, SELENOO, GGA2, GTPBP1, FAM114A2, CIAPIN1, CHORDC1, HBS1L, PAAF1, SMAD4, FXR2, FAM107B, XPO4, CARM1, TTC22, SAMD9L, NUDT12, ELP2, TCAF2, NMRAL1, CLUH, DTX3L, UBR3, UAP1L1, IKBKB, MTMR6, DNHD1, RRAGA, AAMDC, APCDD1L, EIF2B3, ACTG1, PPFIA1, SORBS1, CUL1, IVNS1ABP, TNFAIP2, ERICH5, ITCH, FAM20B, GGPS1, PPP6R3, PPM1A, FAM120A, CAMK2G, HAPLN3, SQSTM1, PLEKHA2, SHC1, ARMC12, OAS2, YY1, SRA1, HMBS, PIH1D1, TRADD, INPP4B, NUDT15, EPHX2, NF2, BCL10, TBCEL, OCRL, TBCD, IGSF10, HID1, PAPSS2, GALK2, EXOC5, ULK3, PLEKHA1, SCYL1, IKBKE
